Gene lists read by software from the paper's tables and supplementary files (Rummagene). Names were converted to human gene symbols, whatever the organism studied; row order is not kept.

Genes (5): MLH1, MLH3, MSH4, MSH5, PMS2
Column: 1741-7015-10-49.nxml--Gene
Caption: The position and minor allele frequency among Chinese of the **2**  Distribution of the genotype in selected SNPs of MMR genesMLH1PMS2MLH3MSH4MSH5

Paper: PMC3378460
